Gene lists read by software from the paper's tables and supplementary files (Rummagene). Names were converted to human gene symbols, whatever the organism studied; row order is not kept.

Genes (22): IL18RAP, TNFSF8, NOD2, NXPE1, ERAP2, IFIH1, SLAMF8, ADCY7, IL2RA, ITGA4, SP140, MST1, FUT2, SMAD3, PTPN22, ITGAL, CD6, ITGB8, PLCG2, ATG16L1, FCGR2A, IL10
Column: mmc2.xlsx-Table_S4-Unnamed_19
Caption: with the proportion of affected individuals versus control individuals, per center is shown in **Table S1**  Table S1. Tables S1–S5

Genes (177): CDC37, TNP2, RBM5, STAT4, CRB1, PUS10, TRAIP, GALC, UQCR10, SBNO2, ASCC2, PDE4A, CELSR3, C1orf141, REV3L, SNAPC4, PRKAR2A, CCDC51, MAP3K8, IP6K2, GPX1, MST1R, YDJC, ENTR1, MST1, STAT3, CIMIP7, CARD9, UBE2L3, APEH, IKZF3, CYLD, CD40, NXPE4, SNX20, CDKAL1, PTPN22, NEFH, IL33R, THADA, MMEL1, KSR1, ARIH2, IP6K1, TYK2, RNF123, MAPKAPK3, PLXNB1, AMT, KEAP1, USP4, ERRFI1, RSBN1, KLHDC8B, TUFM, SPRED2, ITLN1, SLC25A20, ANKRD55, NDFIP1, CDHR4, CUL2, ERAP2, ZPBP2, IL27, CISD1, NKX2-3, NF2, NPRL2, RBM6, ADAM15, IRF5, IL2RA, ZMIZ1, DENND1B, RNASET2, RPL3, SEMA3F, IRGM, MTMR3, ATXN2L, LACC1, SKAP2, DNLZ, CACNA2D2, TCTA, TNFRSF14, KIF21B, QRICH1, C3orf62, C3orf18, CLN3, PARK7, GSDMB, AP4B1, MUC19, COL7A1, RHOA, RSPO3, ITGAL, PTPRK, NOD2, CCR6, NCKIPSD, ATRIP, HORMAD2, RASGRP1, TMEM89, SLC22A5, FCGR2B, BANK1, PTPN2, ZNF300, SOCS1, FCGR2C, ATG16L1, SH2B1, P4HTM, NICN1, INAVA, TUSC2, SLC38A3, IHO1, REL, IL10, SP140, LRRK2, ZNF365, GPR65, FCGR2A, GNAT1, GNAI2, ATP2A1, CCL2, NKD1, PFKFB4, MON1A, RAVER1, BCL2L15, RMI2, EFNA1, IL18R1, TNFSF15, DAG1, SMIM3, IL23R, FUT2, IPMK, JAZF1, DOCK3, CCDC71, IFIH1, PRXL2B, JAK2, NXPE1, SEMA3B, TNFSF8, BACH2, LNPEP, PKIG, TRAF3IP2, SMAD3, RNF186, CXCR5, ZMAT5, CREM, BSN, LSMEM2, SEC16A, CD6, CPEB4, CAMKV, TMA7, NOTCH1, SHISA5, IFRD2, SLC26A3
Column: mmc2.xlsx-Table_S5-Unnamed_12
Caption: with the proportion of affected individuals versus control individuals, per center is shown in **Table S1**  Table S1. Tables S1–S5

Genes (18): HNF4A, EP300, RAD21, TRIM28, TRIM63, SOAT1, EBF1, TCF7L2, SMC3, JUN, BATF, TCF12, SP1, ELF1, TAL1, PRDM1, RFX5, POU2F2
Column: mmc2.xlsx-Table_S5-Unnamed_14
Caption: with the proportion of affected individuals versus control individuals, per center is shown in **Table S1**  Table S1. Tables S1–S5

Paper: PMC8008495
